Paper: PMC12689921
Gene lists read by software from the paper's tables and supplementary files (Rummagene). Names were converted to human gene symbols, whatever the organism studied; row order is not kept.

Column: Table_1.docx-0-Protein
Genes (6): CA4, CD59, CKAP4, NCAM1, PTH1R, SCARF1
